Paper: PMC6536407
Source: Rummagene, which extracts columns of genes from supplementary tables. Genes are given as human symbols even where the study used another organism, and not in the table's order.

Column: CPR-52-e12591-s004.xlsx-Sheet1-Unnamed_1
Caption: XEN markers, while lacking pluripotency‐related genes, such as Sox2 and AP (Figure 2C, Table **S3**)  Click here for additional data file
Genes (13): AFP, DAB2, FOXA2, GATA4, GATA6, HHEX, HNF4A, KRT18, PDGFRA, PRDM1, PTH1R, SOX7, SPARC
